Gene lists read by software from the paper's tables and supplementary files (Rummagene). Names were converted to human gene symbols, whatever the organism studied; row order is not kept.

Genes (8): ACAN, COL10A1, COL2A1, MMP13, GAPDH, COL1A1, SOX9, RUNX2
Column: JCMM-20-430.nxml--Gene

Paper: PMC4759465
